Paper: PMC2911965
Source: Rummagene, which extracts columns of genes from supplementary tables. Genes are given as human symbols even where the study used another organism, and not in the table's order.

Column: v1.xml-Table_1-Illumina_validation_in_MCF7_BT549
Genes (9): ESYT2 FLNB UTRN CLTC MYOF TJP1 MYO6 SLK PLEC
